Paper: PMC10848101
Gene lists read by software from the paper's tables and supplementary files (Rummagene). Names were converted to human gene symbols, whatever the organism studied; row order is not kept.

Column: CNS-30-e14380-s002.xlsx-gliomas_signature-Supplementary_Table_4_A_total_of_80_published_signatures_were_collected
Genes (681): ACVR2A RRM2 PIK3C2G ALOX12B MTMR14 LOXL3 BRCA2 ZNF22 GADD45A JAG1 EIF4A2 CBS C10orf88 INHBB PDK4 PCDHB12 JUN CCND1 LRRTM2 CD22 TBC1D5 MUL1 MSN TRIM38 CDK4 STC1 MRRF NOX4 LYVE1 SP1 VEGFA GCLM CXCL11 RB1CC1 ZBTB16 RNF212 LAMP2 TOP2A ULK1 FOXO1 GPX7 ALKBH3 SNCA HRH3 UGCG LNPEP ATL1 NLRC5 ANGPTL1 HK3 S100A16 CKMT1B S100A8 IKBKE ASNS PDGFA HMGCR ISG20 RUNX1 FKBP1B GALR2 GNS GDF11 HOXB13 FAM162A ADAMTSL4 AKR1C2 GLA RPL12 E2F1 NCKAP5 IGFBPL1 MAVS ETV2 SIX1 SLC9A1 COL4A2 ARC ATP6V1E1 TCTA GLIPR1L1 BCL2A1 TRIM5 CDCA7L PLTP GNG5 MMP9 SLC11A1 F2R ABCA5 OSMR PML PCDHB8 FGF7 BIRC5 PTAFR CCNA1 HIP1R SOCS1 YTHDC1 SMOC1 DSG2 DDAH2 PSMC6 LPAR5 ANXA1 PRKCB GLB1 PRKAR2B BMAL1 NR1D1 RPS19 SERPINE2 SPP1 CYB561D2 CD37 SEMA5A MSI1 TRIM67 MET SFRP2 LPCAT3 PPARGC1A CXCL1 XIRP2 PHKG1 LEP IRS2 NEIL3 CST4 ADAP2 RDM1 PAX6 CPE CHD7 PLAT CUX2 GADD45G CALCRL TRMT112 ALKBH5 CISD1 CDC26 PABPC3 GRID2 ITGA7 ITPRIPL1 H3C4 EIF3L MMP14 SLC2A3 CANX SETD2 GRB10 PRKCQ ASF1A GCDH TMEM233 SEMA3G TAP1 HES6 IGFBP3 VDAC2 FBXO17 NCAM2 GKN1 SDC1 GALM XRCC2 NOL3 LDHA IFIT5 IL17D PCSK2 YWHAZ HMX1 CAV1 NFE2L2 SFRP1 BNIP3 ZNF423 OCLN FGFR2 ADCY3 MLPH FANCD2 HSBP1 YTHDF3 RBMX ITGA3 PHB2 MSTN UBE2N IL6 KCNN4 MAPK8 MTDH IBSP NDUFB2 RTP5 SDHAF3 DNAI3 GCLC PRKAA2 ANXA5 ANPEP BTN2A2 TBC1D19 ZKSCAN3 MYOD1 FANCA NOP2 IRF9 EIF2AK4 TMEM237 PAK1 HOXC11 YTHDF1 RNF185 GRIK2 RAB33B AIF1 FCGR2B IGLL5 ZNF217 PLEKHA4 CCL5 ARG1 ACBD5 MEOX2 EDNRA CRLF1 PACSIN1 CHI3L1 MEPE CCN3 CD163 GPNMB ABL1 AARS1 GIT2 HSP90AB1 FREM3 HERC5 CDKN2A ALDH7A1 FLII TRIM13 ATG16L2 DNAJB6 FTO CRTAC1 VCAM1 S100A4 RCAN2 TROAP GNGT2 HLF EFNB2 CDKN1C IL13RA2 LHX6 ITGB2 MAPK3 ANG GABRD CHGB HOXD10 SFRP4 LRRK2 MAP3K5 LRRC10 MTPN PXDN SEZ6L FABP6 PLOD1 NKX2-5 FOXO3 PLA2G5 MELK AHR ELF5 DRAM1 CD44 CDH6 PHYHIP CALCOCO2 AURKA SIRPD PTPRN2 CCL2 STIMATE SLC2A4 BMI1 ZCCHC4 EYA3 NSUN6 ABCG2 C3 FDPS LDHB NRG1 CCR2 SCG5 STAM CCL18 ECE2 MMP2 PDE8B SH2B2 FGF14 MAP1LC3C NSUN7 ZSCAN20 DYNLT3 HOXD11 PDGFRA GDNF HAVCR2 RRAGB TGFBR2 PI15 EIF3D KLHDC1 IL10 SDC4 ECHS1 DRC2 GHR NEDD9 CHMP5 CLEC5A NEFL SAR1A CD86 PKLR TBX5 SEMA6B APOBEC3C NELL1 PNRC2 MRM2 IFIH1 GPR162 TMSB15A MYCN FGF2 LENG9 SFXN4 POLE3 RRAGA LRRC25 SCG3 SLC25A19 DKK3 SCARA3 BMP2 CD5 POMC PGF ADI1 ST6GAL2 SSTR3 RANBP17 GUCA1A TTYH3 FXYD6 LMAN2L SUPT20H RBM18 NKX3-1 PGK1 CSRP1 TSHR LY6E RPL36A NSUN4 BCL3 PDK2 OTP C1S APOBEC3F CXCL9 PTCRA IL24 RTN4 S100A10 TNFRSF1A SAT1 PTEN HOXC10 TSPAN3 MROH8 HDGF IGF2BP2 HSPA1A POSTN COMT FKBP5 SDR16C5 SLC25A48 LGALS8 MTMR7 HOXB4 HPX MAPK8IP1 CHST6 EIF3K PDK3 ALOX5 RAD18 ID4 MAD2L1 BID HSPBAP1 ERBB2 ADM FHDC1 DES KCNB1 GRIA2 DGCR8 NRG3 FZD3 FCER1G ARHGAP32 OLFM1 MDK H2AC8 GABARAP KHDRBS2 PRKN NETO2 CYGB SERPINA3 DLL3 HTR2C TIMP4 EMP1 HCK KIF11 TIMM17A TNNT1 TAGLN2 EMC2 H3C10 C11orf71 C1QC AFTPH CTSD HOXB7 STMN1 HK2 HNF4G IL17B SPATS2L WTAP VIM FZD7 TPI1 DAPK2 OPRK1 IL17RA BDH1 PSMC2 LIFR SAMTOR RGS16 AQP7 FLNC EIF3I GNMT PIK3CB FOSL2 MNX1 MBP NFIL3 CDC20 RPA3 CASP8 NAGA DISP2 AFF3 JPH3 MCF2 BPIFB2 PKM TNC TCIRG1 FERMT1 AGO2 LBH TTF2 SLC27A3 IL4I1 MT1X S100A9 LIF HSPB1 PPARG RUBCNL SNAI2 PDPN GNG13 RYR3 ATP5MC3 NPC1 SLC41A2 AGT CCL7 IGFBP2 BET1 THBS2 SYK TGFB1 UBQLN4 MT3 EGFR RFXAP ACSL1 RAP1B ARMC10 ATF5 FN1 ITGB4 SP100 ALOX5AP HOXD4 TRIM22 STEAP3 OXTR INSL3 AEBP1 GAPDH HSPA1B PEA15 HYAL2 DPP4 MKI67 CPNE9 CAPN1 GNG12 CNGA3 CXCR4 DKK1 MT1E GRM4 TP63 SUCLG1 HLA-B ITGA6 CPA3 SLC30A7 ARHGAP39 P4HB DRG2 THBS3 CXCL10 RIPK2 DLC1 APLNR ELF4 ELN ALDOB FAAH FHL2 ITGB7 MYD88 MAP2K3 PRRG1 SCN3A BAG1 CTIF KCNF1 HSPA5 ENPP2 LHX2 FCGRT SPATA6 YTHDF2 GPR183 PON1 GNL1 GSK3B ERCC1 MYC SDC2 RCSD1 SMURF1 HOXA11 AQP3 EDNRB CX3CL1 NSUN5 MSH2 CDC6 SUV39H2 TMEM26 PICALM ATP2A1 PLD3 PGAM2 CDIPT ARSL VAMP8 AIMP1 NMB MX1 CARHSP1 ALCAM GRIA3 ARSJ IGF2BP3 ATG10 CORO6 CCNE1 CAVIN1 EPCIP KCNJ10 IQSEC1 LSM12 LOXL1 GRAP2 HOXB2 IL10RB GRN CMTM3 AMIGO2 CFH ABCC3 KRT19 WNT6 ICAM1 ENO1 SLC22A6 C5AR1 LUZP2 KCNK3 TAS1R1 COL4A1 PARVB PROM1 TP73 PPP2CB RPS9 GALNT4 EIF3H PTK6 CFAP100 RBM15 ARF4 PLOD2 DIRAS3 VTI1B CCR5 CDK2 MED29 BMPR1A CXCR3 NCOA4 PIK3CA HOXA13 COL1A1 KLRC2 CD14 PPP2R5A KHNYN MAP1LC3A TERT SLC12A4 PCNA POM121 STEAP2 RFPL4B SOCS3 PTPN6 PYGB RNF10 IGSF3 SSTR1

Column: CNS-30-e14380-s002.xlsx-gliomas_signature-Unnamed_6
Genes (683): RUNX1 FLII IL24 ATG10 ALOX5AP NRG3 MRRF ITGB4 DKK3 MUL1 AARS1 LOXL3 THBS3 TP63 TCIRG1 RB1CC1 TGFB1 CANX HAVCR2 NLRC5 IGLL5 ARMC10 SLC30A7 SDC2 HIP1R DISP2 AFTPH MAPK8IP1 SFRP4 CAV1 PRKAA2 CXCR3 EFNB2 VDAC2 CD5 SCG3 FBXO17 PPP2CB HMX1 FCGR2B MAVS ALKBH3 MSI1 MRM2 FAAH CHGB IGFBPL1 BMI1 BNIP3 SEMA3G STEAP3 TBC1D19 RBM18 PON1 FOXO1 HOXC10 SLC41A2 CRTAC1 LY6E PEA15 HOXB2 MNX1 GSK3B MDK PABPC3 COL4A2 ALKBH5 AGT AKR1C2 GCLC RCSD1 CSRP1 PLAT ZNF423 KLRC2 GRM4 IL17B CTSD CDCA7L ITGA3 GPR183 ITGB7 IRS2 RRM2 LRRC25 RPL12 PDE8B RTN4 OCLN SLC2A3 BRCA2 RBMX LDHA CORO6 TOP2A NSUN7 FGFR2 PPARGC1A CDKN1C SCG5 HOXC11 NSUN4 TIMP4 CKMT1B DRAM1 F2R CDC26 CFH YTHDF2 VAMP8 CCN3 GABARAP MMP2 BID LIF MT3 ADCY3 LHX2 IL17D CRLF1 EIF3L RPA3 SPP1 NOL3 ZNF217 VCAM1 SFRP2 RAD18 CAVIN1 CD14 FERMT1 SFRP1 MTDH SUCLG1 STEAP2 RAP1B FGF2 SERPINE2 HOXD4 ARC NEIL3 KCNF1 TCTA GLB1 IL13RA2 FHL2 PCSK2 EIF3D DYNLT3 CST4 ATG16L2 COMT GADD45G CPNE9 BDH1 PDPN ANXA1 TRIM67 CCL5 ID4 CHMP5 KLHDC1 ZNF22 EIF3I HK3 DPP4 SSTR1 MAD2L1 NCAM2 CASP8 GNG5 LEP ICAM1 AHR ZNF117 SETD2 INHBB NOX4 GKN1 FCGRT DLC1 HCK GALM XRCC2 BAG1 MYOD1 ALDOB APOBEC3F TGFBR2 SDHAF3 ELN TRIM22 SH2B2 BPIFB2 POLE3 SMURF1 KCNB1 TMEM26 LDHB ST6GAL2 MTMR7 DKK1 AMIGO2 IL10 RIPK2 BTN2A2 ARF4 MEOX2 CBS FXYD6 HES6 CDH6 NSUN6 IKBKE AURKA RRAGB FKBP5 P4HB LRRC10 ITGA7 DLL3 NCKAP5 CDK4 FGF14 NSUN5 HSPA5 LGALS8 ATF5 MT1X RUBCNL CAPN1 AQP7 MAP2K3 TROAP STC1 SERPINA3 EMC2 LENG9 PIK3CB ABCC3 ACVR2A ATP6V1E1 TRIM38 TNFRSF1A SIX1 BCL2A1 FN1 GALNT4 SAMTOR EMP1 PTEN IL6 SLC12A4 NKX2-5 PTAFR MAP1LC3C KHDRBS2 PRKN HK2 SNCA FKBP1B IRF9 PIK3C2G CHD7 PSMC6 PI15 TNNT1 PAX6 YTHDF3 CX3CL1 EYA3 KHNYN CCR5 PPP2R5A PLA2G5 INSL3 ECE2 ARSJ C10orf88 CXCL11 RAB33B KRT19 EDNRB COL4A1 GRID2 PRRG1 C3 ITPRIPL1 ABL1 EIF3K SUPT20H GPX7 ARSL HOXA11 FANCD2 FDPS JPH3 APLNR PLTP ENO1 C5AR1 PACSIN1 HOXA13 TMEM237 MED29 IBSP GNMT EIF3H DNAI3 GAPDH KCNJ10 SOCS3 HSPB1 RFPL4B LBH HSPA1A HMGCR RBM15 CMTM3 GABRD CNGA3 PROM1 STMN1 PHYHIP NDUFB2 TBX5 SOCS1 MAPK3 APOBEC3C ANG CALCRL NAGA ETV2 SP1 GRIK2 ITGB2 S100A16 S100A8 PCNA BIRC5 HSPBAP1 DIRAS3 SAR1A ANPEP STAM AQP3 FZD3 HOXD10 SLC22A6 NPC1 CDC20 H3C10 KIF11 IGF2BP3 GADD45A GRAP2 ERCC1 S100A4 MSH2 CD22 PCDHB8 ABCA5 ERBB2 GNGT2 NEDD9 RDM1 CCNE1 MMP9 CD44 PHB2 CDC6 CUX2 MX1 PTPRN2 EDNRA ALOX5 HSPA1B GLA HOXB13 TAS1R1 SLC2A4 UGCG OXTR UBQLN4 MTPN ABCG2 HRH3 DAPK2 PPARG TAP1 HOXB7 PICALM GRB10 MT1E C1S TPI1 COL1A1 S100A9 ASF1A ADI1 MTMR14 S100A10 OPRK1 HTR2C SPATS2L NELL1 MCF2 ACSL1 TERT IFIH1 FGF7 GCLM GNG12 OTP VIM ELF4 SLC25A19 SDC1 FANCA RPL36A SIRPD TTYH3 MET MROH8 PARVB PRKAR2B POSTN NMB TSPAN3 LUZP2 ARG1 PCDHB12 CALCOCO2 ASNS CCL7 TTF2 PML EGFR MEPE OLFM1 SCARA3 JAG1 POMC SAT1 IGSF3 CXCL1 RANBP17 XIRP2 SP100 VEGFA TRMT112 CFAP100 ALCAM FTO PDK4 TMEM233 LPCAT3 RGS16 FCER1G PLD3 GRIA3 MKI67 NOP2 IL10RB CCND1 DDAH2 BMPR1A SLC11A1 SLC27A3 AIF1 VTI1B ZBTB16 TSHR IL17RA CLEC5A SYK CDK2 SPATA6 TBC1D5 GPR162 NETO2 RRAGA CYB561D2 OSMR NKX3-1 FLNC EPCIP TRIM13 SFXN4 PYGB PGAM2 PDGFRA FZD7 MSTN HYAL2 NEFL TMSB15A ITGA6 GLIPR1L1 HSBP1 PDK2 CDIPT UBE2N GNS AEBP1 TRIM5 MAP1LC3A ATP5MC3 PTK6 RPS19 KCNK3 MYC C1QC NFE2L2 HLF CISD1 SMOC1 FOXO3 ALDH7A1 LNPEP MLPH NCOA4 EIF2AK4 DES ANGPTL1 PAK1 GRN CHI3L1 PIK3CA SLC9A1 ULK1 E2F1 JUN BMAL1 PGK1 SDR16C5 CD86 ADM STIMATE MSN PHKG1 NRG1 FABP6 ATL1 LRRTM2 CCNA1 CXCL9 CYGB HLA-B IGFBP3 SEMA6B GHR CCL2 RFXAP HSP90AB1 LAMP2 ISG20 PNRC2 MMP14 PLEKHA4 YWHAZ ZKSCAN3 IGFBP2 FAM162A PDGFA GNL1 AIMP1 GNG13 ACBD5 ALOX12B MYCN CXCR4 LIFR PXDN HNF4G SCN3A ARHGAP32 ZCCHC4 RTP5 PRKCQ ATP2A1 GALR2 HPX NFIL3 TP73 LHX6 GIT2 BCL3 CARHSP1 ADAMTSL4 LPAR5 LSM12 GCDH SLC25A48 BMP2 CD163 TNC PLOD1 PSMC2 RYR3 CTIF SSTR3 LOXL1 POM121 YTHDC1 PTCRA DGCR8 GUCA1A IGF2BP2 RNF185 TIMM17A WNT6 RNF212 FHDC1 FOSL2 ZSCAN20 ELF5 HOXB4 GDNF CDKN2A C11orf71 MELK RCAN2 PKM AGO2 ECHS1 SOD2 HOXD11 KCNN4 CD37 FREM3 RPS9 DRC2 PKLR PTPN6 SDC4 ENPP2 HERC5 CCL18 MAP3K5 GRIA2 PGF IQSEC1 GDF11 DRG2 CPE SEZ6L HDGF IL4I1 CPA3 WTAP DSG2 RNF10 ANXA5 PRKCB LYVE1 CXCL10 IFIT5 GPNMB PLOD2 ADAP2 MAPK8 BET1 LRRK2 LMAN2L AFF3 H2AC8 ARHGAP39 EIF4A2 THBS2 YTHDF1 CHST6 TAGLN2 SUV39H2 H3C4 MYD88 NR1D1 SNAI2 CCR2 DNAJB6 PDK3 SEMA5A MBP
